Paper: PMC6361458
Source: Rummagene, which extracts columns of genes from supplementary tables. Genes are given as human symbols even where the study used another organism, and not in the table's order.

Column: pone.0211647.s002.xlsx-S2_Table-Unnamed_3
Caption: **S2 Table**  Full list of DEGs identified in cEDS patients’ skin fibroblasts.(XLSX)  Click here for additional data file
Genes (398): AADAC, ACAA1, ACKR3, ACTR10, ADAMTSL1, ADCY4, ADGRE5, ADRB1, AGR3, ALG13, ANKRA2, ANKRD36, AR, ARHGAP11B, ARHGEF38, ARID1A, ART3, ARX, ASB17, ASF1B, ASPHD1, ATAD2, ATAD5, ATF7IP2, ATG10, AURKB, AUTS2, BCHE, BHMT2, BLM, BPGM, BRIP1, C11orf87, C12orf56, C3, C4orf50, CA12, CADPS2, CAPZA3, CASTOR1, CCBE1, CCDC110, CCDC121, CCDC14, CCDC54, CCDC59, CCDC85B, CCDC88C, CCL13, CCNE2, CCPG1, CCR2, CDC45, CDC6, CDCA2, CDCA5, CDCA7, CDKN1A, CELF2, CENPI, CEP126, CFAP54, CFHR4, CHAC2, CHAF1A, CHAF1B, CHMP1B, CIAO2A, CIT, CKAP2L, CLDN6, CLN6, CLSPN, CNTN3, COLEC12, COMMD6, COTL1, CSMD2, CSRNP1, CSRP2, CTU1, CXCL9, DCLK1, DCLRE1B, DDIAS, DDX10, DDX60, DEFB1, DEFB128, DEFB131A, DIAPH3, DLGAP5, DNAI7, DNAJB7, DND1, DOK6, DTL, E2F8, EDIL3, EFHD2, EGR2, EIF4A2, ENAH, ENTPD7, EPAS1, EPHA10, EPHA5, EPSTI1, ERCC6L, ESCO2, ESM1, EXO1, EXPH5, EZH2, FAM107B, FAM111B, FAM185A, FAM3C, FANCA, FANCI, FBXL22, FBXO9, FEN1, FGL1, FLNB, FLNC, FOXM1, FRAS1, FYB2, GABBR2, GADD45A, GDF15, GINS1, GKAP1, GPR34, GRPR, GSTM3, GTF3C6, GYPB, GYPE, H2AC4, H2AC8, H2BC14, H2BC3, H3C15, HAND2, HAS2, HCRT, HELLS, HEPACAM2, HES4, HEY1, HIP1, HIPK2, HJURP, HOMER2, HPGDS, HSD17B6, IER3, IFNA16, IFNA6, IFTAP, IGF2BP1, IGFBP2, IL18, IL26, IL33R, IQSEC1, IRAG1, IRAK1BP1, ITGA3, JUNB, KIAA1549L, KIF18B, KIF23, KIF4A, KIR2DS5, KLF10, KLHDC1, KLRF1, KMT2D, KNL1, KRT6B, KRTAP10-9, LDOC1, LGALSL, LIPF, LIPK, LONRF1, LRIF1, LRRC37A, LRRFIP1, LYZL2, MANBA, MAOB, MARCHF3, MASTL, MCM10, MCM4, MCM5, MCM6, MCM8, MDM2, ME1, MEIG1, MELK, MEOX2, METTL15, MFSD2B, MKI67, MLXIP, MMP11, MROH6, MS4A6E, MT-ND6, MTFR2, MTSS1, MYBL2, NACC1, NAV2, NCAPG, NCAPH, NCEH1, NEIL1, NETO2, NIBAN1, NOTCH1, NOTCH3, NOX4, NR2F1, NRP2, NSA2, NUF2, NUP188, NXPE1, OMA1, OR13C2, OR2A12, OR2AP1, OR2B8, OR2M5, OR4A47, OR4B1, OR51A4, OR8H1, OSER1, OXT, PAK6, PAMR1, PAPPA, PCLAF, PCMTD1, PDE4B, PEG10, PKDCC, PLK1, PLK4, PODXL, POLE2, POM121, POP4, POSTN, PRPSAP1, PRR15, PRRT1, PTCH1, PTEN, PTPN3, PTPRJ, PYROXD2, QNG1, RAB33A, RAD51, RAD51AP1, RAD54L2, RASA4, RASD1, RASD2, RBMY1B, REG3A, RFC3, RGS16, RGS4, RHOB, RIPK4, RNASE2, RPL13, RPL36A, RRH, RRM2, RSPH10B2, SAMSN1, SAT1, SBSPON, SCD, SH3BGRL2, SHCBP1, SIK1, SIPA1L3, SKA1, SKOR2, SLC10A5, SLC12A8, SLC20A2, SLC25A51, SLC43A3, SLC4A4, SLC6A15, SLC7A14, SLC7A8, SLCO1A2, SMAD3, SPATA1, SPC25, SPMIP10, SPMIP11, SPOCD1, SPP1, SPRY2, SPTLC2, SSC5D, STIL, STRIP2, STS, STX8, STXBP6, SUPT20HL1, SUV39H1, SVIP, SVOP, SYBU, TANC2, TAS2R43, TAS2R46, TASL, TBC1D19, TCAF2, TCF19, THAP5, TIAM1, TICRR, TK1, TMCC3, TMEM106A, TMEM106C, TMEM116, TMEM131L, TMEM265, TMPRSS15, TNFAIP6, TPT1, TRIB3, TRIM48, TSC22D3, TSPAN18, TTC12, TTC29, TUBE1, TYMS, UBASH3B, UBTFL1, UGT2A2, UGT2B17, UGT2B7, UHRF1, ULBP1, UNCX, VEGFD, VIPAS39, VPS29, VRK1, WDHD1, WDR74, WDR76, WFDC11, WNK1, WNT5A, WWC1, XBP1, XRCC2, ZCRB1, ZNF277, ZNF296, ZNF33A, ZNF404, ZNF415, ZNF479, ZNF492, ZNF578, ZNF615, ZNF630, ZNF681, ZNF705A, ZNF726, ZNF730, ZNF75D, ZWINT, ZXDA
